Paper: PMC8776391
Gene lists read by software from the paper's tables and supplementary files (Rummagene). Names were converted to human gene symbols, whatever the organism studied; row order is not kept.

Column: 251_2021_Article_1238.nxml--PRR_pathway
Caption: reviewed recently (Neerukonda and Katneni 2020), and avian sensing of viral pathogens reviewed in 20**1**  Functional analyses of avian pattern recognition receptors and signalling components involved in detection of RNA virusesTLR3TLR7RIG-IMDA5STING
Genes (5): TLR3, IFIH1, TLR7, RIGI, STING1
